Paper: PMC13542611
Source: Rummagene, which extracts columns of genes from supplementary tables. Genes are given as human symbols even where the study used another organism, and not in the table's order.

Column: v1.xml-Table_1-HGNCSymbol
Genes (18): CSE1L, IPO11, IPO13, IPO4, IPO5, IPO7, IPO8, IPO9, KPNB1, TNPO1, TNPO2, TNPO3, XPO1, XPO4, XPO5, XPO6, XPO7, XPOT
